Paper: PMC11928506
Gene lists read by software from the paper's tables and supplementary files (Rummagene). Names were converted to human gene symbols, whatever the organism studied; row order is not kept.

Column: 41467_2025_58122_MOESM3_ESM.xlsx-RT-qPCR_primers-Primers_for_RT-qPCR
Genes (28): MIXL1, ACAN, COMP, TWIST1, PLXNA2, FAT4, PAX1, COL2A1, SOX6, SDC3, ACTB, POU5F1, FLRT2, NANOG, SOX9, COL9A1, MSGN1, TBXT, ITGA9, PAX9, NKX3-2, CDH2, PAX3, NCAM1, EPYC, TBX6, SOX5, PDGFRA
